Paper: PMC9947423
Gene lists read by software from the paper's tables and supplementary files (Rummagene). Names were converted to human gene symbols, whatever the organism studied; row order is not kept.

Column: main.nxml--Gene
Caption: and validated by qRT-PCR. The special primer sequences of target genes are listed in **Table 1**  Specific primer sequences of target genes for qRT-PCR in this study18SCACNA1STNNTNNC1TNNC2MYLK2RYR3ADRA1DBDKRB1CAV3EGFPDGFACOL6A1COL6A2COL6A3
Genes (14): ADRA1D, BDKRB1, CACNA1S, CAV3, COL6A1, COL6A2, COL6A3, EGF, MYLK2, PDGFA, RYR3, TNN, TNNC1, TNNC2

Column: mmc1.docx-0-Gene_name
Genes (148): A4GALT, ACOT12, ACTA1, ACTN2, ADAM19, ADAMTS1, ADRA1D, AMPD1, ANKRD1, ANKRD22, ASB14, ASB15, BDKRB1, BEND4, CACNA1S, CACNG1, CAMK2N2, CASQ2, CAV3, CAVIN4, CCL4, CCN3, CH25H, CHST8, CKMT2, COL3A1, COL6A1, COL6A2, COL6A3, COL8A1, CORO2B, CRYAB, CYP26A1, DRD3, DUSP29, EEF1A2, EGF, ELMOD1, ESM1, FBP2, FGF13, FNDC1, FRMD3, GALNT15, GFI1, GYS2, HOXB4, HSPB7, IFI27L2, IL13RA2, JPH1, KCND3, KCNE4, KLHL31, KPNA7, KRT13, LAPTM4B, LDB3, LECT2, LGR5, LMOD3, LRFN5, LRRC2, LTB4R, MAFA, MB, MID1, MMRN1, MPP7, MSX1, MYBPHL, MYL1, MYL11, MYLK2, MYOM1, MYOM2, MYOT, MYOZ1, MYPN, NEXN, NLGN3, NRAP, NTMT2, PDGFA, PDGFRL, PDZRN4, PFKFB4, PFKM, PLCH1, PLXDC1, PLXNA2, PPP1R1A, PPP1R27, PPP1R3A, PRDM6, PRKAA2, PRKAG3, PRRX1, PRRX2, PRSS23, RASSF6, RASSF9, RETREG1, RGS6, RGS7BP, RPL3L, RSPO2, RYR3, S100A12, SAMD7, SEMA3C, SERINC2, SERPINB1, SERTM1, SFRP1, SLC22A16, SLC6A17, SLN, SMOC2, SMYD1, SNCA, SOCS3, SORCS3, SPRY3, SSTR1, SSX2IP, STAC3, STEAP4, STK31, SYCN, TESC, TGM4, THSD7B, TMEM100, TMEM182, TMEM45A, TNFRSF11B, TNN, TNNC1, TNNC2, TNNI2, TNNT3, TRPC7, TSHZ2, UNC45B, WNT1, XIRP1, YIPF7
